Paper: PMC8202205 (part 9 of 10)
Gene lists read by software from the paper's tables and supplementary files (Rummagene). Names were converted to human gene symbols, whatever the organism studied; row order is not kept.

Column: NIHMS1706275-supplement-Table_S3.xlsx-Day_2_GATA6-dependent_genes-GATA6-dependent_mRNA_expression_Day_2_Mesendoderm_FDR_0_05
Caption: of GATA6 cDNA during the differentiation of GATA6Ex4Δ1/Δ2;ind GATA6 iPSCs (Figures 2H and S2F; **Table S3**)
Genes (737): A4GALT, AASDH, ABCA3, ABHD11, ABHD6, ACKR3, ACO1, ACOX1, ACOX3, ACP3, ACP5, ACVR1B, ADAM19, ADAMTS12, ADAMTSL3, ADCY7, ADD3, ADGRE5, ADGRG2, ADGRG6, ADI1, ADK, ADM, AGFG2, AGL, AGPAT2, AKAP19, AKR1C3, ALAD, ALCAM, ALDH2, ALDH3A2, ALPK3, AMER1, AMMECR1, ANG, ANK1, ANK2, ANK3, ANKDD1A, ANKRD6, ANO5, ANXA2, ANXA3, ANXA6, ANXA7, APC, APOBEC3C, APOBEC3D, APOBEC3F, APOBEC3G, APOC1, APOE, APOL3, ARHGAP18, ARHGAP22, ARHGAP27, ARHGAP29, ARHGAP42, ARHGAP8, ARHGDIG, ARHGEF16, ARL4D, ARL8A, ARMC7, ARPC2, ARSL, ASF1A, ASPNAT, ASRGL1, ATP8A1, ATRN, B3GNT2, B3GNT5, B4GALT4, BAK1, BATF3, BCR, BDKRB2, BEX1, BEX3, BHLHE22, BICDL2, BMP7, BMP8A, BMPR1B, BNC2, BRD8, BSPRY, BTBD10, BTBD3, BUB1B-PAK6, C12orf75, C17orf58, C1orf115, C1orf21, C1orf210, C1orf226, C6orf132, CADM1, CADM2, CADM4, CADPS, CALCR, CALHM5, CALM3, CAMK2D, CAMK2N1, CAMSAP3, CAPN1, CAPN13, CASP10, CAST, CCDC69, CCDC81, CCDC88C, CCDC92, CCKBR, CCND2, CCNDBP1, CD300E, CDKN2C, CDS1, CEBPA, CELF2, CERT1, CGNL1, CHST2, CIAO2B, CKB, CLDN3, CLDN6, CLDN7, CLN8, CLTB, CLVS2, CNIH3, CNTN1, COL21A1, COL4A1, COL4A2, COL4A5, COL4A6, COLEC11, COLEC12, CPEB1, CPEB4, CRB3, CSF1, CTNND1, CTSH, CTSV, CTSZ, CXCR4, CXXC5, CYP27A1, DAAM1, DBNDD1, DBNDD2, DCBLD1, DCPH1, DCTN6, DENND11, DENND2B, DENND3, DGAT2, DGKQ, DHRS3, DIO3, DKK3, DLGAP1, DLL3, DNAJC15, DNAJC22, DNAJC6, DOCK11, DOCK8, DPP4, DPYSL3, DSC2, DUSP14, DUSP18, ECHDC2, EDA, EDNRA, EEF1A2, EFHD2, EFNB1, EFNB3, EGF, EGLN3, EHHADH, EI24, ELFN1, ELOVL2, ELOVL7, ENPP4, ENTPD2, EPB41L1, EPCAM, EPHA4, EPHB1, EPHB3, EPPK1, EPS8, EPSTI1, ERBB4, ERMP1, ESPN, ESRP2, EXD2, EXOC6, EZH1, FA2H, FADD, FADS3, FAM167A, FAM177A1, FAM20A, FAM241B, FAM43A, FBLIM1, FBLN2, FBLN5, FBXO27, FBXO34, FGFRL1, FHOD1, FHOD3, FLOT2, FLRT2, FLRT3, FLVCR2, FN3K, FOXA2, FREM1, FRRS1, FTH1, FZD5, GAB2, GADD45G, GALM, GAS7, GATM, GCHFR, GDF3, GDNF, GLDC, GLRX, GLT1D1, GNA14, GNG2, GPATCH11, GPR78, GPRIN2, GRAMD2B, GRB10, GREM2, GRK6, GRM4, GTF3C1, HACD2, HAS2, HAS3, HBA1, HBA2, HECW1, HEG1, HELZ, HES4, HHEX, HID1, HIGD1A, HIVEP2, HLA-DRB1, HNF1B, HNMT, HPCAL1, HS3ST3B1, HSD11B2, HTR1D, HYDIN, ICA1, IDH1, IGDCC3, IGFBP4, IL23A, IL6ST, INPP1, INPP4A, IQGAP1, ISG15, ISOC1, ITGB4, ITIH5, ITLN2, ITM2A, ITPR3, JAG2, JCAD, JMJD1C, KCNF1, KCNH2, KCNH8, KCNK6, KCTD15, KCTD3, KDF1, KIAA0040, KIF13B, KIT, KLF5, KLF8, KLHL36, L1TD1, LACTB, LAMP3, LANCL2, LARGE2, LBR, LEFTY1, LGR5, LIFR, LIMD1, LIMS2, LLGL2, LMCD1, LMNTD1, LPGAT1, LRATD1, LRATD2, LRBA, LRG1, LRIG1, LRRC8D, LRRC8E, LRRK1, LRRN4, LSAMP, LTBP1, LY6E, MAF, MAGI2, MAGI3, MANEA, MANSC1, MAP3K1, MAP3K4, MAP6, MAP7, MAPK13, MAPK6, MARCHF2, MARCHF3, MARCHF9, MARVELD2, MAST2, MATCAP2, MATN3, MCC, MCCC1, MCF2L, MCTP2, MDH1, ME1, ME2, MED12L, METTL21A, MGAT4A, MGST2, MIDEAS, MIEN1, MINDY3, MKRN1, MLYCD, MMP15, MNX1, MOBP, MPPED2, MRPL22, MTMR6, MTUS1, MTUS2, MXRA5, MYADM, MYCN, MYLK3, MYO5C, MYOCD, MYT1, NACC2, NANOG, NANOGP8, NARS2, NATD1, NAV1, NCALD, NCOA3, NDUFB3, NECAP2, NEK7, NET1, NFAM1, NFATC1, NFE2L2, NHERF1, NHERF2, NIN, NKD2, NLGN4X, NLRP7, NOG, NOS1AP, NPNT, NPPB, NPY1R, NR3C1, NR4A3, NT5DC3, NUAK2, NUDT10, NUMB, NUP210, NYAP1, OCLN, ODC1, OPTN, OSBPL2, OSBPL3, P2RY2, PACC1, PALLD, PARP12, PBX1, PCBD1, PCDH19, PCDH20, PCDH7, PCGF5, PDE4B, PDE4DIP, PDHX, PDLIM1, PDZK1, PHACTR2, PHLDB3, PI4K2B, PICALM, PICK1, PIK3R1, PIK3R5, PIK3R6, PIM2, PIP4K2C, PIP5K1B, PKP2, PLAAT3, PLAAT5, PLCB2, PLCL2, PLEKHA6, PLEKHA7, PLEKHB1, PLEKHB2, PLOD1, PLP2, PLXDC2, PLXNA4, PMP22, PNMA1, PNMA8A, PODXL, POMGNT2, PPFIBP2, PPL, PPP1R16B, PPP1R9A, PRDM1, PRICKLE2, PRMT2IP, PRODH, PRR36, PRUNE2, PSEN1, PSEN2, PSTPIP2, PTGES, PTGR1, PTH1R, PTK2B, RAB17, RAB18, RAB25, RAB37, RAB3D, RAB3IL1, RAB40A, RAB43, RALB, RALGAPA2, RALGPS1, RAP1GAP2, RAP1GDS1, RAPGEF5, RASA3, RASL11B, RASL12, RASSF10, RASSF2, RASSF7, RBBP7, RBM47, RCAN3, REEP3, RFESD, RGMA, RGN, RGS14, RHOBTB3, RHOQ, RHPN2, RIMS4, RIPK1, RND2, RNF125, RNF152, RNF19A, RNF208, RPRM, RPS6KA3, RPS6KC1, RRP7A, RRP9, RTN3, RTN4RL1, RUNX1, S100A10, S100A11, S100A16, S100Z, S1PR3, SACM1L, SALL1, SAMD12, SAXO2, SBK1, SCN1B, SCUBE3, SEC11C, SEC22B, SEMA3D, SERAC1, SERHL2, SERINC2, SERPINB9, SESTD1, SFRP1, SH2D4A, SH3BGR, SH3BGRL2, SH3BP5, SH3GL2, SH3GLB2, SH3RF3, SHROOM4, SHTN1, SIPA1L2, SIRAL2, SLC1A2, SLC25A30, SLC25A32, SLC25A37, SLC25A4, SLC26A11, SLC27A1, SLC2A3, SLC30A4, SLC34A2, SLC35A3, SLC36A1, SLC37A1, SLC39A11, SLC40A1, SLC44A1, SLC52A2, SLC52A3, SLC9A7, SLCO2A1, SLCO4A1, SLIT2, SLITRK2, SMAD2, SMAGP, SMOX, SMPDL3B, SMS, SNAI1, SNAI3, SNTB1, SORD, SOX17, SOX9, SP6, SP8, SPAG1, SPART, SPATA2L, SPC24, SPINK5, SPRED3, SREK1IP1, SRGAP1, ST14, ST8SIA3, ST8SIA4, STC1, STK26, STK32A, STK36, STK38L, STMN2, STON2, STX17, SURF6, SUSD3, SYDE2, SYNE3, SYNGR2, SYNJ2BP, SYS1, SYT7, TAGLN2, TBC1D9, TBCA, TBX6, TBXT, TCEAL9, TCF4, TCF7L2, TCN2, TDRD7, TENM3, TES, TFAP2A, TFCP2L1, TGFA, TGFBR3, TICAM1, TJP1, TLCD4, TLE1, TLE2, TLE5, TM7SF2, TMBIM1, TMC7, TMEM106C, TMEM108, TMEM125, TMEM150C, TMEM170B, TMEM266, TMEM38A, TMEM62, TMEM64, TMEM74, TMEM87B, TMOD1, TMPRSS11E, TMTC3, TNFAIP1, TNFRSF11B, TNFRSF12A, TNFRSF19, TNFRSF21, TNIK, TNNC1, TNS1, TNS4, TOM1L1, TP73, TPD52, TPD52L1, TPGS2, TPPP3, TRAM2, TRAPPC8, TRDN, TRIB1, TRIM25, TRIO, TRMT44, TRPA1, TRPV2, TSPAN2, TTC39A, TUBB3, TUBB4A, TUT4, UACA, UBE2E2, UGT8, UMODL1, UNC50, UNC79, UNC93B1, UPK1B, UPP1, USB1, USP2, VAMP7, VAV3, VEPH1, VIL1, VIPR1, VKORC1L1, VWF, WDR44, WIPF1, WSB2, WWTR1, ZAP70, ZBTB18, ZC3HAV1, ZDHHC21, ZFP36L2, ZKSCAN2, ZNF28, ZNF296, ZNF362, ZNF48, ZNF600, ZNF664, ZNF74, ZNF792, ZNF853, ZXDB

Column: NIHMS1706275-supplement-Table_S3.xlsx-Day_4_GATA6-dependent_genes-GATA6-dependent_mRNA_expression_Day_4_Definitive_Endoderm_FDR_0_05
Caption: of GATA6 cDNA during the differentiation of GATA6Ex4Δ1/Δ2;ind GATA6 iPSCs (Figures 2H and S2F; **Table S3**)
Genes (1511): A2ML1, AAGAB, AASS, ABCA1, ABCA7, ABCC1, ABCC4, ABCG2, ABHD11, ABHD3, ABHD4, ACOT8, ACP3, ACSL4, ACTA2, ACVR1B, ADA, ADA2, ADAM10, ADAM23, ADAMTS15, ADAMTS9, ADAMTSL3, ADAR, ADCY6, ADCY7, ADCY8, ADD3, ADGRA2, ADGRB2, ADGRG2, ADGRG6, ADORA1, ADPRH, AFF1, AGFG2, AGGF1, AGL, AGPAT2, AIDA, AIFM1, AK4, AKAP12, AKAP19, AKR1B1, AKT3, ALAS1, ALCAM, ALDH1A1, ALDH4A1, ALDH6A1, ALDOC, ALPK2, ALPK3, ALS2CL, AMBRA1, AMER1, AMIGO2, AMMECR1, AMOT, AMPD2, ANAPC1, ANG, ANK2, ANKH, ANKMY2, ANKRD13A, ANKRD13B, ANKRD27, ANKS1B, ANO10, ANO4, ANTXR1, ANTXR2, ANXA1, ANXA6, ANXA7, AOX1, AP1M2, AP5B1, APBA2, APC, APH1A, APH1B, APLF, APLNR, APLP2, APOBEC3D, APOBEC3F, APOBEC3G, APOC1, APOE, AR, ARAP1, ARHGAP10, ARHGAP23, ARHGAP27, ARHGAP28, ARHGAP35, ARHGAP40, ARHGAP42, ARHGAP8, ARHGAP9, ARHGDIG, ARHGEF10L, ARHGEF11, ARHGEF15, ARHGEF17, ARHGEF35, ARHGEF4, ARHGEF40, ARHGEF5, ARID3A, ARID5B, ARL4C, ARL4D, ARL6, ARL8A, ARMCX1, ARMCX5, ARPC2, ARSK, ARSL, ASAH1, ASAP1, ASF1A, ASH2L, ASPHD2, ASRGL1, ATAD3B, ATCAY, ATL2, ATOSA, ATOSB, ATP5F1A, ATP6V1E1, ATP6V1F, ATP6V1G1, ATP6V1H, ATP8B2, ATP9A, ATPAF2, ATRNL1, AXL, B3GNT4, B3GNT5, B4GALT1, B4GALT4, BAIAP2L1, BCAR1, BCAT2, BCORL1, BCR, BEX1, BEX3, BGN, BHLHE22, BLACAT1, BLTP3B, BMAL2, BMERB1, BMF, BMP1, BMP7, BMPR2, BNIP3, BOC, BOP1, BORCS6, BSPRY, BST2, BTBD3, C12orf75, C13orf42, C18orf32, C1orf115, C1orf198, C1orf210, C1orf226, C21orf91, C5, C6orf132, CA11, CACFD1, CACNA1H, CACNB3, CADM3, CADM4, CALD1, CAMK2D, CAMKK2, CAMKV, CAMSAP3, CAPN1, CAPN6, CARHSP1, CARMIL1, CASP9, CASTOR2, CAV1, CAV2, CAVIN1, CBFB, CBR4, CBX2, CCDC125, CCDC24, CCDC71L, CCDC80, CCDC81, CCDC86, CCDC88C, CCDC92B, CCN1, CCN2, CCND1, CCND2, CCNDBP1, CCNG1, CCNG2, CCNI, CCZ1B, CD248, CD300E, CD44, CD63, CDC16, CDC42EP4, CDC50B, CDH1, CDH11, CDH12, CDH8, CDK14, CDKN2C, CDS2, CELF4, CELSR1, CEMIP2, CENPF, CEP192, CEP70, CFL2, CHAF1A, CHMP2A, CHST2, CHST9, CKB, CLCN2, CLDN3, CLDN7, CLEC16A, CLIP4, CLTB, CLTRN, CLVS2, CMTM4, CMTM7, CNIH2, CNIH3, CNTFR, CNTN1, CNTNAP2, COBL, COBLL1, COL11A1, COL13A1, COL1A2, COL21A1, COL23A1, COL26A1, COL2A1, COL4A1, COL4A2, COL4A5, COL4A6, COL5A1, COL7A1, COL9A2, COLEC12, COMMD2, COPG2, COQ8A, CORO1A, CORO2B, COTL1, COX11, COX16, COX17, COX7A2, CPEB2, CPSF1, CPT1A, CRABP1, CRACD, CRB2, CRB3, CREB3L2, CRELD1, CRIM1, CRISPLD1, CROT, CSF1, CTBP2, CTBS, CTDSP1, CTNND2, CTSB, CTSH, CUX2, CWC27, CXCL12, CXCR4, CXXC4, CXXC5, CYB561, CYBA, CYBRD1, CYGB, CYP27A1, CYP2S1, CYRIA, CYTH3, CYYR1, DAAM1, DAB2IP, DACT1, DACT2, DACT3, DBNDD1, DBNDD2, DBT, DCAF5, DCBLD2, DCLK1, DCPH1, DDR2, DENND1B, DENND1C, DENND2C, DENND4C, DENND5A, DEPDC7, DGKA, DHFR, DHX57, DIO2, DIO3, DKC1, DLG3, DLG5, DLGAP1, DLK1, DLL3, DMD, DMKN, DMXL1, DNAJC15, DNAJC6, DNAL4, DNASE2, DNMBP, DOCK4, DOCK5, DOCK8, DPP10, DPP3, DPP4, DPY19L1, DPY19L4, DPY30, DPYSL2, DRC11, DSC2, DSG2, DTWD2, DYNC2LI1, DYSF, EBNA1BP2, ECHDC2, EDA, EDNRA, EDNRB, EEF1A2, EEF1E1, EEF2KMT, EFCAB14, EFL1, EFNB1, EFNB2, EFS, EGF, EGFL7, EGFR, EGLN3, EHD3, EHHADH, EIF1B, ELAVL2, ELAVL4, ELF1, ELK3, ELMOD2, ELN, ELOVL7, EMB, EMID1, EMILIN1, EMP3, ENG, ENTPD1, ENTR1, ENTREP1, EOGT, EPB41L1, EPB41L4A, EPCAM, EPHB2, EPHB6, EPOR, EPPK1, EPS8, EPSTI1, ERBB4, ERMP1, ERP29, ERRFI1, ESRP1, ESRP2, ETFA, ETV3, EXD2, EXOC4, EXOC6, EXPH5, EXT1, EXT2, F11R, FAM110B, FAM131B, FAM167A, FAM20A, FAM216A, FAM222A, FAM241B, FAM43A, FAM86B1, FARP1, FAT1, FAT3, FBLIM1, FBN1, FBXL16, FBXL5, FBXL7, FBXO34, FBXO36, FGF2, FGFR4, FGFRL1, FHIP1B, FHL1, FHL3, FHOD1, FIBCD1, FIG4, FIGNL2, FKBP10, FKBP11, FLNB, FLNC, FLOT1, FLOT2, FLRT2, FLT1, FLVCR1, FMN2, FMOD, FN3K, FOS, FOXA3, FOXP1, FRAS1, FREM1, FRMD4A, FRMD4B, FRMD8, FRRS1, FRS2, FRYL, FRZB, FST, FSTL1, FTH1, FUT8, FYTTD1, FZD4, FZD5, FZD7, GAA, GAB1, GABARAPL1, GABRA5, GABRB3, GABRE, GADD45A, GADD45B, GADD45G, GAL3ST4, GALC, GALNT12, GAP43, GART, GAS6, GAS7, GATA4, GATM, GBGT1, GCC2, GCH1, GCNT2, GCNT4, GDF3, GDPD1, GDPD5, GEMIN7, GGCT, GID4, GK5, GKAP1, GLCCI1, GLCE, GLI1, GLI2, GLIPR1, GLT1D1, GLTP, GLUD2, GNA12, GNAI1, GNAO1, GNE, GNG11, GNG2, GNG5, GNPTAB, GPAT2, GPATCH11, GPC1, GPHRA, GPR107, GPR137, GPR161, GPR83, GPSM2, GRAMD1B, GREB1, GREM1, GREM2, GRK5, GRM4, GRTP1, GSE1, GSN, GSTM4, GTF2A2, GTF3C1, GULP1, GYG1, GYPC, HABP4, HAPLN1, HBEGF, HBP1, HCN4, HDAC9, HEG1, HESX1, HHEX, HHIP, HIF3A, HINT3, HIPK2, HIVEP2, HLA-B, HLA-C, HLA-DRB1, HLTF, HMGA2, HMOX1, HNF1B, HNF4A, HOMER2, HPRT1, HS3ST3B1, HS6ST3, HSD11B2, HSPA12A, HSPA2, HSPD1, HTATIP2, HTR1D, HUNK, ICA1, ID3, ID4, IDS, IDUA, IER5L, IFFO2, IFITM2, IFNAR2, IFRD1, IGDCC3, IGF2, IGF2BP3, IGFBP3, IGFBP4, IGFBP5, IGFBP6, IGFBP7, IGSF3, IGSF9, IKBIP, IL11, IL17RA, IL1R1, INF2, INPP4B, IQCK, IRAK1, IRF2BP2, IRF2BPL, IRF6, IRS1, IRX2, ISCA2, ISG15, ITFG1, ITIH5, ITLN2, ITPRID1, ITPRID2, ITPRIP, IWS1, JADE2, JAK1, JMJD1C, JPH1, JPH2, JPH3, JUNB, KANSL1L, KAT14, KATNA1, KBTBD8, KCNA6, KCNE3, KCNF1, KCNH8, KCNJ5, KCNK1, KCNK5, KCNN3, KDF1, KIAA0040, KIAA0232, KIAA0513, KIAA1191, KIF12, KIF13B, KIF16B, KIF21B, KIF27, KIRREL1, KLC3, KLF3, KLHDC7A, KLHL29, KLHL42, KSR1, LAD1, LAMA1, LAMC3, LAMP3, LAMTOR5, LAPTM4A, LARGE2, LARP7, LAS1L, LCAT, LCK, LDLRAD4, LGALS3BP, LGR5, LHFPL2, LHFPL4, LHFPL6, LIF, LIFR, LIMS1, LLGL2, LMBRD1, LMNB1, LMNTD1, LMO2, LNP1, LOC102724023, LOC112694756, LOC728392, LOXL2, LOXL3, LPAR1, LPCAT3, LPGAT1, LRAT, LRIG1, LRIT3, LRP4, LRRC15, LRRC32, LRRC8A, LRRC8B, LRRFIP2, LRRN1, LSAMP, LSM8, LTA4H, LTBP2, LY6E, LYN, LYPD1, MAGED1, MAGI1, MAGI3, MAL2, MALT1, MAMLD1, MAN2B2, MANEA, MANEAL, MAP1A, MAP2K6, MAP3K14, MAP4K4, MAP6, MAP7, MAPK13, MAPRE2, MARCHF3, MARCHF9, MARCKS, MARVELD2, MARVELD3, MATCAP2, MAVS, MB21D2, MBNL2, MCAM, MCC, MCCC1, MCF2L, MCTP2, MDFIC, MDGA1, MDGA2, MDH1, MDK, ME2, MEGF10, MEPCE, MEX3A, MEX3C, MGAT4A, MGST2, MIB1, MICAL2, MICU1, MIER3, MINDY3, MITF, MLPH, MLYCD, MMP15, MMP2, MN1, MNX1, MOGS, MORN2, MOSPD1, MRAP2, MRPL22, MRPS15, MRPS6, MSC, MSH6, MTA3, MTCL1, MTCL3, MTHFD1, MTMR10, MTSS1, MTSS2, MTUS1, MVB12A, MXI1, MXRA5, MYADM, MYBBP1A, MYC, MYCL, MYH9, MYLK, MYLK3, MYO15B, MYO1B, MYO3A, MYO5B, MYO6, MYOF, MYRF, NAGK, NALF2, NAMPT, NAP1L1, NAV1, NAV2, NBPF11, NCOA2, NCOA4, NCS1, NCSTN, NDFIP1, NDRG4, NDUFAF2, NEDD9, NEFM, NEK3, NES, NET1, NEURL1B, NFAM1, NFE2L2, NFKB1, NFKBIZ, NFU1, NGFR, NHSL1, NIBAN2, NID2, NIN, NIPA1, NIPAL1, NIPSNAP3A, NIT2, NLGN4X, NLRP2, NLRP7, NME1, NOG, NOL4L, NOL6, NOLC1, NOMO2, NOP14, NOS1AP, NOTCH3, NPC2, NPEPPS, NPNT, NPTX2, NQO2, NR4A2, NRCAM, NREP, NRG2, NRIP3, NSG1, NSMCE3, NSUN7, NT5DC1, NT5DC3, NTS, NUDT14, NUDT4, NUDT4B, NUMB, NUP210, NXN, NYAP1, OBI1, OGFRL1, OLFM1, OPA1, OPCML, OPTN, OSBP2, OSBPL2, OVOL1, OVOL2, PABIR1, PACC1, PACSIN2, PAIP2B, PAK1, PALM, PALM3, PAPLN, PAPSS1, PAQR5, PARVA, PATJ, PAX6, PBXIP1, PCBD1, PCCA, PCDHB3, PCDHGA11, PCDHGB7, PCDHGC3, PCNX2, PCOLCE, PCSK9, PCTP, PCYOX1, PCYT1B, PDE10A, PDE4C, PDE4DIP, PDE5A, PDGFB, PDGFD, PDGFRA, PDGFRB, PDHB, PDLIM1, PDZK1, PEA15, PEX2, PFAS, PFKL, PFKP, PGAP6, PGF, PHC1, PHLDA1, PHLDB3, PHLPP1, PHOSPHO1, PIEZO2, PIGT, PIK3CB, PIP4K2C, PIP5K1B, PKHD1, PKNOX2, PKP2, PKP3, PLAAT5, PLAU, PLAUR, PLCB1, PLCB3, PLCD1, PLCG2, PLD1, PLEKHA7, PLEKHB1, PLEKHG2, PLEKHG5, PLEKHG6, PLEKHH1, PLK2, PLPP4, PLPPR3, PLRG1, PLS3, PLSCR4, PLXDC2, PLXNA4, PLXND1, PMM2, PNMA1, PNRC1, POLL, POLR1G, POLR3G, PORCN, POU2F2, PPAN-P2RY11, PPARA, PPARGC1A, PPFIBP2, PPIP5K2, PPM1J, PPME1, PPP1R14C, PPP1R21, PPP1R9A, PPP2R2C, PPP2R5A, PPP4R1, PRAG1, PRDX2, PRDX5, PRICKLE2, PRKAB2, PRKCA, PRKCQ, PRKD1, PROB1, PROM1, PRORP, PROSER2, PRRG4, PRSS16, PRSS23, PRSS35, PRSS8, PRUNE2, PSAP, PSEN1, PSENEN, PSME1, PSME4, PTCH1, PTGR1, PTPN14, PTPN5, PTPRJ, PTPRN, PTPRU, PUS7, PXDN, PYGL, QTRT1, RAB11A, RAB17, RAB25, RAB31, RAB37, RAB3D, RAB3IP, RAB40A, RAB43, RAD54L2, RAD9A, RAI14, RAI2, RALA, RALB, RALBP1, RALGPS1, RAPGEF3, RAPGEF5, RAPGEFL1, RARRES2, RASA3, RASD1, RASL12, RASSF10, RASSF6, RASSF7, RBBP7, RBFOX1, RBM7, RBMS3, RBPMS, RCAN3, RCBTB1, RCBTB2, RCCD1, RCN3, RCOR3, REEP3, RELN, RESF1, RFTN1, RFX2, RGL3, RGMA, RGS14, RGS3, RGS6, RHOBTB2, RHPN2, RIC3, RIPPLY3, RMND1, RNASE4, RND1, RND2, RND3, RNF11, RNF125, RNF152, RNF167, RNF208, RNF213, RNF8, ROCK2, ROR1, RPRM, RPS6KA2, RPS6KA6, RPS6KC1, RRP12, RSPO4, RTCA, RTL5, RTL8C, RTN4RL1, RUBCN, RUNX1, RUNX3, RUSC2, RWDD3, S100A10, S100A13, S100A14, S100A16, S100PBP, SACK1F, SACS, SALL4, SAMD4A, SARAF, SAT2, SATB1, SBK1, SCARB1, SCARB2, SCD, SCG2, SCN8A, SCOC, SCUBE1, SCUBE3, SDC1, SDC2, SDHAF4, SDK1, SEC14L2, SEMA3D, SEMA3E, SEMA4D, SEMA5A, SEMA5B, SEMA6A, SEPSECS, SEPTIN11, SEPTIN3, SERAC1, SERINC1, SERINC2, SERPINB1, SERPINB6, SERPINE1, SERTAD3, SERTAD4, SETBP1, SFN, SFRP1, SFRP2, SFXN3, SGCB, SH3BGR, SH3BGRL2, SH3RF1, SHC1, SHF, SHROOM4, SHTN1, SIAH2, SIPA1L1, SIRAL2, SKIC3, SLAIN1, SLC12A6, SLC12A7, SLC12A8, SLC13A3, SLC16A2, SLC1A2, SLC1A3, SLC1A5, SLC20A1, SLC22A23, SLC25A10, SLC25A12, SLC25A30, SLC25A37, SLC25A53, SLC26A11, SLC27A1, SLC27A3, SLC27A6, SLC29A4, SLC2A12, SLC34A2, SLC35F1, SLC35F3, SLC37A1, SLC37A4, SLC39A11, SLC40A1, SLC44A1, SLC45A3, SLC49A4, SLC5A3, SLC8A1, SLC8A2, SLC9A5, SLC9A7, SLCO2A1, SLIT2, SMAD2, SMAP1, SMARCA1, SMIM14, SNAI1, SNAI2, SNAI3, SNX14, SOCS1, SORBS1, SOWAHC, SOX9, SP6, SP8, SPA17, SPART, SPATA7, SPATS2L, SPHK2, SPINT1, SPINT2, SPMIP5, SPOCK1, SPP1, SPRED1, SPRING1, SPSB4, SRC, SRGAP1, SSBP3, SSC4D, SSTR2, ST14, ST6GALNAC4, ST7L, ST8SIA1, ST8SIA4, STARD13, STARD4, STARD8, STAT1, STAT3, STAT4, STAU2, STC1, STIM2, STK10, STK3, STMN2, STPG1, STT3B, STX12, STX17, STX3, STX8, STXBP2, STXBP6, SUCO, SULF1, SUPT7L, SUSD3, SV2A, SVEP1, SWAP70, SYNDIG1, SYNDIG1L, SYNGAP1, SYNJ2BP, SYNM, SYNPO, SYNRG, SYS1, SYT11, TALDO1, TASOR2, TBC1D1, TBC1D4, TBC1D5, TBC1D9, TBCA, TBCK, TBX6, TBXT, TCEAL4, TCEAL9, TCERG1L, TCF4, TCF7L2, TCN2, TCP11L1, TDRD7, TDRP, TEAD3, TENM3, TES, TESC, TESK2, TFAP2A, TFG, TFPI, TFPI2, TGFB2, TGFB3, TGFBR3, TGM2, THBS1, THBS3, THEMIS2, THY1, TIAM1, TIMP1, TIPRL, TKT, TLCD4, TLE1, TLE2, TLE4, TLE5, TM4SF18, TM7SF2, TMC4, TMCC3, TMED8, TMEM121B, TMEM131L, TMEM135, TMEM141, TMEM14B, TMEM14C, TMEM150C, TMEM154, TMEM158, TMEM178A, TMEM219, TMEM260, TMEM38B, TMEM63A, TMEM63B, TMEM92, TMLHE, TMOD1, TMPRSS2, TMSB15B, TNC, TNFAIP2, TNFAIP8, TNFRSF11B, TNFRSF8, TNIK, TNK1, TNNC1, TNRC18, TNS2, TOM1L1, TOP6BL, TP53I11, TP73, TPCN1, TPD52L1, TPM1, TPRG1L, TPST1, TRAM2, TRANK1, TRAPPC6B, TRAPPC9, TRDN, TRIB1, TRIM13, TRIM14, TRIM22, TRIM8, TRIO, TRMT1, TRMT112, TRO, TRPA1, TRPT1, TRPV6, TSC22D3, TSG101, TSHZ3, TSPAN13, TSPAN2, TSPAN5, TSPAN7, TSPEAR, TSPYL5, TTC39A, TTC39B, TTN, TTYH3, TUBA4A, TUBB3, TUBB4A, TUFT1, TUT4, TVP23B, TWIST1, TWNK, TXLNA, TXNDC5, TXNRD2, TYRO3, UACA, UBE2J1, UBE2W, UCHL1, UCP2, UEVLD, UGCG, UGP2, UGT3A1, UHRF1, UNC50, UPK1B, UQCRB, URB1, USP11, USP2, USP44, UST, VARS1, VASP, VAT1, VAT1L, VAV3, VCF2, VCL, VDAC2, VIL1, VIM, VIPR1, VMP1, VPS9D1, VSNL1, VWA1, VWA5A, WDFY3, WDR20, WDR35, WDR4, WDR44, WDR6, WDR72, WEE1, WLS, WNT5A, WNT9B, XPO6, XYLT2, YIPF6, YPEL5, ZBTB18, ZBTB4, ZC3H12A, ZC3HAV1, ZCCHC8, ZDHHC22, ZER1, ZFYVE1, ZNF101, ZNF217, ZNF248, ZNF260, ZNF28, ZNF329, ZNF37A, ZNF385C, ZNF395, ZNF423, ZNF43, ZNF468, ZNF48, ZNF486, ZNF488, ZNF506, ZNF519, ZNF528, ZNF578, ZNF611, ZNF614, ZNF626, ZNF682, ZNF687, ZNF697, ZNF737, ZNF761, ZNF764, ZNF770, ZNF792, ZNF813, ZSCAN18, ZSWIM5, ZXDB

Column: NIHMS1706275-supplement-Table_S3.xlsx-Venn_diagram_categories-Unnamed_2
Caption: of GATA6 cDNA during the differentiation of GATA6Ex4Δ1/Δ2;ind GATA6 iPSCs (Figures 2H and S2F; **Table S3**)
Genes (65): ADCY8, ADD3, ALDH1A1, ALDH2, ANK3, ANKMY2, ANXA1, ARID5B, CALD1, CAPN6, CCDC125, CDH8, CDK14, COL11A1, DENND2C, DIO2, DMD, DNMBP, DPP4, ERRFI1, EXPH5, FIGNL2, FLRT2, FLRT3, FMOD, FOXP1, FRAS1, GALC, GAP43, GCNT4, GLDC, HAPLN1, HDAC9, HNF1B, HS6ST3, LAMA1, LSAMP, LYPD1, MAF, MITF, MXI1, NEDD9, NFAM1, NOG, NTS, OVOL2, PAPSS1, PFKP, PHLDA1, PIK3R1, RASSF10, SCD, SCG2, SLC1A3, SLC8A1, SP8, SRGAP1, TFPI, TMEM135, TWIST1, UGT8, VEPH1, WDR72, ZNF468, ZNF611

Column: NIHMS1706275-supplement-Table_S3.xlsx-Venn_diagram_categories-Unnamed_4
Caption: of GATA6 cDNA during the differentiation of GATA6Ex4Δ1/Δ2;ind GATA6 iPSCs (Figures 2H and S2F; **Table S3**)
Genes (251): AAGAB, AASDH, ABCA1, ABCC4, ACO1, ADAMTS9, ADAR, AKAP12, AKAP19, AKR1B1, ALCAM, AMBRA1, AMOT, ANK2, ANKDD1A, ANKRD6, ANKS1B, ANO10, ANO5, ARHGAP18, ARHGAP22, ARHGAP42, ARHGEF4, ARL6, ASH2L, ATPAF2, B3GNT2, BLTP3B, BMERB1, BTBD3, C1orf21, C5, CADM1, CALCR, CAMK2D, CAMKK2, CCDC71L, CCKBR, CCNG1, CDH11, CELF2, CLEC16A, CLVS2, CNTN1, COL1A2, COL21A1, COL4A1, COL4A6, COX16, CTNND2, CYP27A1, CYRIA, CYYR1, DAAM1, DENND2B, DENND4C, DHFR, DHX57, DLGAP1, DNAJC15, DOCK8, DPP10, DPY19L1, DPYSL3, EDA, EDNRA, EEF1E1, EGLN3, EHD3, ELAVL2, ELAVL4, ELF1, EPHA4, EPHB1, FAM222A, FARP1, FAT3, FBN1, FBXO34, FLNB, FMN2, FRRS1, FRS2, FZD5, GAB2, GATA4, GLT1D1, GRB10, GREB1, GSE1, GYPC, HAS2, HIF3A, HMGA2, HYDIN, ICA1, INPP4A, ISOC1, ITM2A, KCNH8, KIAA0040, KIF13B, KIF16B, KLF5, LGR5, LHFPL2, LMBRD1, LRAT, LRATD1, LRATD2, LRIG1, LRRN1, LTBP1, MAL2, MAP3K14, MAP3K4, MARCHF3, MARCKS, MCC, MCTP2, MDH1, MGST2, MIB1, MIER3, MKRN1, MRAP2, MSH6, MTUS1, MTUS2, MYLK3, MYOF, NARS2, NDFIP1, NFATC1, NFKB1, NIPA1, NPPB, NR4A3, NRCAM, NRG2, NSMCE3, NT5DC3, NXN, PACSIN2, PAK1, PALLD, PARVA, PBX1, PCCA, PCNX2, PDE10A, PDE4B, PDE4DIP, PDLIM1, PHACTR2, PICALM, PIEZO2, PIK3R6, PKNOX2, PKP2, PLEKHA6, PLEKHG6, PLPP4, PLXNA4, PODXL, PPARGC1A, PPP1R9A, PRAG1, PRDM1, PRKCQ, PRMT2IP, PRORP, PSEN1, PTPN14, PTPRJ, RAP1GDS1, RBFOX1, RBPMS, RCBTB1, RELN, RGMA, RGS3, RGS6, RHOBTB3, RNF8, ROR1, RPS6KA3, RPS6KC1, RUNX1, SAXO2, SEMA3D, SEMA3E, SESTD1, SETBP1, SH3BP5, SH3GL2, SH3RF1, SHF, SIPA1L1, SIPA1L2, SLC1A2, SLC35A3, SLC35F3, SLC40A1, SLC44A1, SLC9A5, SMAD2, SNAI3, SOX17, SPOCK1, SSBP3, SSTR2, ST8SIA1, ST8SIA4, STC1, STK26, STMN2, SUCO, SYNDIG1L, TBC1D5, TBCA, TCERG1L, TCF7L2, TDRD7, TENM3, TES, TFG, TJP1, TMEM150C, TMEM260, TMPRSS11E, TMTC3, TNC, TNFAIP8, TOM1L1, TPM1, TRAPPC9, TRDN, TRIB1, TSPAN5, TSPYL5, TTN, TYRO3, UBE2E2, UBE2W, UNC50, UNC79, VAV3, WDR6, YPEL5, ZC3HAV1

Column: NIHMS1706275-supplement-Table_S3.xlsx-Venn_diagram_categories-Unnamed_6
Caption: of GATA6 cDNA during the differentiation of GATA6Ex4Δ1/Δ2;ind GATA6 iPSCs (Figures 2H and S2F; **Table S3**)
Genes (273): ABCG2, ABHD6, ACTA2, ADAMTS12, ADAMTSL3, ADGRA2, ADGRG6, ADM, AK4, AKR1C3, ALDH6A1, ALDOC, AMER1, AMIGO2, ANG, ANK1, ANTXR2, ANXA3, APOC1, ARHGAP29, ARHGEF10L, ARL4C, ASAP1, ASRGL1, B4GALT1, BGN, BMF, BMP8A, BNIP3, C1orf210, CA11, CAMK2N1, CAV2, CAVIN1, CCDC80, CDH1, CEBPA, CHST2, CKB, CLDN3, CLTRN, CMTM7, CNTFR, COBLL1, COL26A1, COQ8A, CORO1A, CPEB4, CRB2, CREB3L2, CSF1, CXXC4, CXXC5, CYP2S1, DACT1, DENND11, DENND1C, DEPDC7, DGAT2, DHRS3, DLK1, DNAJC22, DOCK4, DOCK5, DYSF, ECHDC2, EDNRB, EFNB1, EFNB2, EGFR, ELFN1, ELN, ENTPD2, ESPN, EXT1, EZH1, FBLN2, FGFR4, FKBP10, FLNC, FOS, FOXA3, FRMD4A, FRMD4B, FZD4, GALM, GAS6, GLUD2, GNE, GPRIN2, GREM1, GRK5, GSN, GULP1, HACD2, HAS3, HBP1, HELZ, HESX1, HIVEP2, HLA-B, HMOX1, HNF4A, HSPA12A, ID3, ID4, IDUA, IER5L, IFRD1, IGFBP3, IGFBP4, IGFBP7, IL6ST, INPP1, INPP4B, IRF2BP2, ITPR3, ITPRID2, JPH2, KCNH2, KIF12, LCAT, LIF, LIFR, LMO2, LOC112694756, LPAR1, LRP4, LRRC15, LRRC32, LRRC8D, MAP3K1, MBNL2, MDFIC, MED12L, MICAL2, MIDEAS, MMP15, MN1, MYCN, MYO5B, MYRF, NAV2, NCALD, NGFR, NID2, NIPAL1, NLRP7, NR4A2, NRIP3, OGFRL1, OPCML, PALM3, PAPLN, PCDH20, PCGF5, PDE4C, PDE5A, PDGFRA, PDZK1, PGF, PHLDB3, PKHD1, PLAAT3, PLAU, PLCL2, PLD1, PLEKHH1, PLK2, PNRC1, PPARA, PPFIBP2, PRICKLE2, PRKAB2, PRKD1, PROM1, PRRG4, PTGES, PTH1R, PTK2B, PTPN5, RAB31, RAB3IL1, RAI2, RAPGEF5, RASD1, RASSF6, RBM47, RBMS3, RCBTB2, RCN3, RFTN1, RFX2, RGN, RGS14, RMND1, RNASE4, RND1, RNF152, RUNX3, S100A14, SACK1F, SCARB1, SCUBE1, SEMA6A, SERPINE1, SFXN3, SIRAL2, SLC16A2, SLC22A23, SLC25A37, SLC2A12, SLC36A1, SLCO2A1, SMOX, SNAI1, SNAI2, SNTB1, SORBS1, SOX9, SP6, SPAG1, SPATA7, SPATS2L, SPP1, STARD13, STARD4, STX12, STXBP6, SYNDIG1, SYNE3, SYNM, SYT7, TESK2, TFAP2A, TFCP2L1, TGFB2, TGFBR3, TGM2, TM4SF18, TMBIM1, TMC4, TMEM170B, TMEM178A, TMEM38B, TMPRSS2, TNFRSF19, TNIK, TNS1, TNS4, TPCN1, TPD52, TRIM14, TRIM25, TRPV2, TRPV6, TSC22D3, TUBB4A, TUFT1, UACA, UGCG, UGT3A1, VAT1L, VSNL1, WEE1, WNT5A, ZFP36L2, ZNF248, ZNF385C, ZNF395, ZNF488, ZNF600, ZNF761

Column: NIHMS1706275-supplement-Table_S3.xlsx-Venn_diagram_categories-Unnamed_8
Caption: of GATA6 cDNA during the differentiation of GATA6Ex4Δ1/Δ2;ind GATA6 iPSCs (Figures 2H and S2F; **Table S3**)
Genes (111): ADAM9, ADAMTS6, AFF2, ARHGAP24, ARRDC3, ATXN1, BEND5, BPNT2, CBLB, CDCA2, CHRM3, CRHBP, CSPP1, DOK6, DST, DUSP5, DUSP6, EBF2, ELL2, EPAS1, ESRRG, FAM13A, FBN2, FGFR1, FN1, FNDC3B, FOXO1, GATA3, GBE1, GHR, GOLIM4, GRB14, GREB1L, HCN1, HMBOX1, HMCN1, HS2ST1, ITGA3, JAZF1, JMY, KDM4C, KIAA1217, KIF26B, KLF4, KLHL14, LMO7, LRCH1, LYPD6B, MARCHF1, MEIS2, MFGE8, NALF1, NDRG1, NEK2, NR5A2, NRXN3, NSMAF, OTUD1, PABPC4L, PAG1, PARVB, PDE3B, PELO, PLOD2, PLPP3, PMAIP1, PRNP, PRR5L, PSD3, PTCHD4, PTPRZ1, RASEF, RASGEF1B, RGL1, RNF32, ROBO2, RSPO3, RYR3, SATB2, SH3RF2, SH3YL1, SLC16A7, SLC17A5, SLC2A1, SLC7A8, SLCO4C1, SMAD9, SMAP2, SMARCA2, SOWAHB, SPATA18, SPRY1, SPRY2, ST3GAL1, ST3GAL6, STK17A, SV2B, SYTL5, TAF9B, TERF2IP, TET1, TMEM117, TMEM200A, TMEM94, TRPM6, VCAN, VEGFA, WSB1, XRN1, ZNF326, ZNF703
